Source: Rummagene, which extracts columns of genes from supplementary tables. Genes are given as human symbols even where the study used another organism, and not in the table's order.

Genes (48): ABCG2 ADCY10 ADCY5 ADCY6 ADD1 ADD3 ADRA1A ADRA1B ADRA1D ADRA2A ADRA2B ADRA2C ADRB1 ADRB2 ADRB3 AGTR1 AGTR2 AGXT AKAP12 AKAP5 ALPL AMBP ANKH ANXA2 ANXA3 AQP1 AQP2 AQP3 AQP4 ARRB1 ARRB2 ATP12A ATP1A1 ATP1B1 ATP2B1 ATP2B3 ATP4A ATP4B ATP6V0A1 ATP6V0A2 ATP6V0A4 ATP6V0D2 ATP6V1B1 ATP6V1B2 ATP6V1C2 ATP6V1E2 GRK2 GRK3
Column: MGG3-9-e1749-s005.docx-0-ABCC4
Caption: panel of 366 genes relevant to stones which we extracted from published data (Table **S1**)  Table S1  Click here for additional data file

Genes (8): ATP6V0A1 ATP6V0A2 ATP6V0A4 ATP6V0D2 ATP6V1B1 ATP6V1B2 ATP6V1C2 ATP6V1E2
Column: MGG3-9-e1749-s005.docx-0-Unnamed_1
Caption: panel of 366 genes relevant to stones which we extracted from published data (Table **S1**)  Table S1  Click here for additional data file

Genes (43): ATP6V1G2 AVPR1A AVPR2 BSG BSND CA12 CA2 CA4 CALB1 CALM1 CALM2 CALM3 CAMK1 CAMK2B CASR CAV1 CCDC88A CCL2 CD38 CD44 CHP1 CLCN1 CLCN5 CLCNKA CLCNKB CLDN14 CLDN16 CLU CYP19A1 CYP24A1 CYP27B1 DDC DGKH DMP1 DPP4 DRD1 DRD2 DRD3 DRD4 DRD5 ECE1 EDN1 RAF1
Column: MGG3-9-e1749-s005.docx-0-ATP6V1G1
Caption: panel of 366 genes relevant to stones which we extracted from published data (Table **S1**)  Table S1  Click here for additional data file

Genes (43): EDN3 EDNRA EDNRB EGR1 EMB ENPP1 ENPP3 EZR F12 F2 FGF23 FGF6 FGF7 FGFR1 FGFR3 FGFR4 FLNA FN1 FXYD2 FXYD5 GALNT3 GCKR GNA11 GNA12 GNA13 GNAI1 GNAO1 GNAQ GNAS GNB1 GNB2 GNB4 GNB5 GNG12 GNG13 GNG2 GNG5 GPC3 GPSM1 GRB2 GRK5 MINDY4 RACK1
Column: MGG3-9-e1749-s005.docx-0-EDN2
Caption: panel of 366 genes relevant to stones which we extracted from published data (Table **S1**)  Table S1  Click here for additional data file

Genes (46): CARMIL1 HAS1 HAS2 HAS3 HNF1A HNF1B HPRT1 HSP90AA1 HSP90AB1 INMT IP6K3 ITGB1 ITIH1 ITIH2 ITIH3 JAK1 JAK2 JAK3 KCNH2 KCNJ1 KCNK5 KL LRP2 MAP3K14 MAP3K5 MAPK1 MAPK10 MAPK3 MAPK7 MEN1 MEPE MGP MMP2 MTNR1A MYO6 NADSYN1 NBPF3 NOS1 NOS2 NOS3 NPPA NPPB NPPC NPR1 NPR2 NPR3
Column: MGG3-9-e1749-s005.docx-0-GRK6
Caption: panel of 366 genes relevant to stones which we extracted from published data (Table **S1**)  Table S1  Click here for additional data file

Genes (44): ATP2B4 NHERF4 NR3C2 NR4A2 NUDT19 OCRL PAK1 PDE7B PDZK1 PFN3 PICK1 PIK3C2A PIK3C2B PIK3CA PIK3CB PKD1 PKD2 PKHD1 PLCG1 PPP1R16B PPP1R1B PPP3CA PPP3CB PPP3R1 PPP3R2 PRKACA PRKCA PRKCB PRKCD PRKCE PRKCG PRKCZ PRPS2 PTH1R PTK2 PTK2B PTPN11 PTPRE RAD51 RAD51AP1 RAP1GAP RAPGEF3 RDX REG1A
Column: MGG3-9-e1749-s005.docx-0-NR3C1
Caption: panel of 366 genes relevant to stones which we extracted from published data (Table **S1**)  Table S1  Click here for additional data file

Genes (46): RGS10 RGS12 RGS14 RGS2 RGS4 RGS7 RHBG RHCG RHOA RIPK2 RNLS ROCK1 S100A12 S100A6 S100A8 S100A9 S100G SCGN SCNN1A SCNN1B SCNN1G SFRP4 SGK1 SHC1 SHROOM3 SLC12A1 SLC12A3 SLC13A2 SLC13A3 SLC13A4 SLC13A5 SLC16A1 SLC16A3 SLC16A4 SLC16A7 SLC16A9 SLC17A1 SLC17A2 SLC17A3 SLC17A4 SLC20A1 SLC20A2 SLC22A11 SLC22A12 SLC22A13 SLC67A1
Column: MGG3-9-e1749-s005.docx-0-REN
Caption: panel of 366 genes relevant to stones which we extracted from published data (Table **S1**)  Table S1  Click here for additional data file

Genes (46): NHERF1 NHERF2 SLC22A6 SLC22A7 SLC22A8 SLC25A24 SLC25A25 SLC26A1 SLC26A2 SLC26A3 SLC26A7 SLC26A9 SLC2A9 SLC34A1 SLC34A2 SLC34A3 SLC3A1 SLC41A1 SLC47A1 SLC47A2 SLC4A1 SLC4A2 SLC4A3 SLC4A4 SLC4A7 SLC5A1 SLC5A12 SLC5A8 SLC7A9 SLC8A1 SLC9A1 SLC9A2 SLC9A3 SLC9A4 SLCO4A1 SNX27 SOD2 SOD3 SOS1 SPP1 SRC STAT1 STC1 TCIRG1 TFF1 TNFSF11
Column: MGG3-9-e1749-s005.docx-0-SLC22A2
Caption: panel of 366 genes relevant to stones which we extracted from published data (Table **S1**)  Table S1  Click here for additional data file

Genes (15): SLC22A12 TPCN1 TRPM6 TRPM7 TRPV5 TRPV6 TUBB TYK2 UMOD VDR XDH YWHAB YWHAE YWHAZ ZNF365
Column: MGG3-9-e1749-s005.docx-0-TNSF11
Caption: panel of 366 genes relevant to stones which we extracted from published data (Table **S1**)  Table S1  Click here for additional data file

Paper: PMC8683635
